Paper: PMC10570783
Source: Rummagene, which extracts columns of genes from supplementary tables. Genes are given as human symbols even where the study used another organism, and not in the table's order.

Column: aair-15-682-s005.xls-aair-15-682-s005-Unnamed_2
Caption: 2B. With DEGs and DMPs, 83 pairs for DEG and its CpG were selected (**Supplementary Table S4**)  Supplementary Table S4Differentially correlated genes between patients with aspirin-exacerbated respiratory disease and aspirin tolerant asthma
Genes (76): RIPOR2, CCDC160, RBBP8NL, SYNE1, PBLD, LRRC43, DMC1, MAOB, CYP4F22, ZNF488, EGFL6, MMP28, NGFR, DRC5, CTNNAL1, ABLIM3, NRGN, COL18A1, CD44, TEAD4, JHY, PALM, SLC9A3, ECRG4, DNAH2, SMPD3, FOXM1, RAB3B, MMP9, CORO2B, PAX7, VSNL1, MOXD1, CELSR2, HMGA1, BAIAP3, CDS1, MAP6, DTHD1, PBK, SLC13A3, GAS2L2, C1GALT1C1L, HSPG2, GJB7, RARG, NAPRT, FANK1, BUB1, ARMH1, ODAD2, TYRO3, CETN2, MAB21L4, RHEBL1, CCDC33, STX2, PTPRN2, TP63, RAB36, DPYSL3, STK33, REEP4, PRUNE2, TK1, CDC25B, IQCE, LTF, LDLRAD4, SLC19A1, CENPN, CFAP77, SMOX, MAP3K6, UBXN10, BCAM

Column: aair-15-682-s003.xls-aair-15-682-s003-Unnamed_1
Caption: sample clustering was conducted to compare between the AERD and ATA groups (Fig. 1A, **Supplementary Table S2**)  Supplementary Table S2Differentially expressed genes between patients with aspirin-exacerbated respiratory disease and aspirin tolerant asthma
Genes (1619): HACD4, IGSF10, BBS9, SULT1A1, ARHGAP10, CCNF, SGO1, SPNS2, STPG1, PON3, ADGRF4, ACTG1, EGFL6, ARHGAP23, SEMA6A, ST3GAL5, HOATZ, BTBD3, AMY2B, RTKN2, SLC6A13, DLEC1, BUB1, PLA2G4E, GALM, SEC14L2, CXCL13, CFAP276, COL5A3, MSN, FOSL1, KLHDC8A, PITX1, LRRC23, CAPNS2, CHEK1, POLR2J3, ASPG, MINDY4, SPINK7, TMEM150C, SPAG6, ARMH4, UPK3BL1, MMP13, APBB1, TUBB, PVR, SNX29, IFT54, DYNLT5, KIRREL1, CCDC69, TINCR, ADPRHL1, CFAP91, CYP27A1, SLC4A8, FOXN1, CDC6, DNAAF8, KRT14, KRT5, CALD1, TGFB1, HOMER3, GAS2L2, TNFSF9, IFITM3, COXFA4L2, LRRC56, AKR1B15, GINS4, CD200R1L, PRB1, EMP3, CHEK2, H3-3A, GBP3, BBS4, DNAAF11, AGBL2, IL1RN, SH3GL1, CES1, DNAH5, ARL13B, PSORS1C2, CXCL6, PTHLH, UPK2, ABLIM3, DMC1, E2F1, COL15A1, CDK20, KRT17, MLF1, IL36G, SOCS2, ARHGAP39, ZNF503, HYDIN, HSD17B13, PLEKHN1, SMYD2, SPARC, MAK, PKP1, EFNB1, TPI1, IFT46, FXYD5, GJA4, CSTA, PTMS, PLCH1, APOBEC3B, GRAMD2A, DPYSL3, KIF11, FANCI, EFNA3, C6orf118, LRRC10B, FAT2, SFRP2, IGSF9, EXO1, LOC728392, SLC43A3, DNAI4, ABCB11, LRRC43, DTYMK, PDZK1IP1, GRHL3, SPHK1, CATIP, HYCC1, RRM2, CDC25B, RNASEH2A, CTU1, DSC3, LOXL1, DYNC2I1, PLAT, RAMP2, TXNDC17, DNASE1L3, NUDT4B, MCM4, DEFB4B, PPOX, EFCAB10, BMP1, APOD, CEACAM7, MAPRE3, KLK6, TMPRSS11D, TFAP2A, PIH1D2, KLHDC9, CDC14A, BPIFA1, NMU, PDLIM2, DEPDC1B, LAMA4, GIPC1, RAET1G, WDR76, DLG2, SAXO4, MAPK15, CKS1B, SLC6A8, KIF23, WNT5B, PRR11, COL4A1, WDR86, ZNF296, SPRR1A, SRD5A2, IFT88, OSMR, RHOD, CYGB, LY6H, TMEM232, CCDC17, HMGA1, PNLDC1, KIF19, S100A10, IRX1, ADSS1, SPATS1, SPAG5, FRMD6, WDR31, NDC1, AK7, SPATA18, LIAT1, CDH5, IFITM2, PBK, IP6K3, CALML3, CFAP300, CNGA4, RIBC2, HP, NIBAN2, IL36A, RSPH14, ZWINT, HPDL, NME9, BCO2, SEC14L3, MRPL4, CEMIP, TYRO3, SYTL3, SH3BGRL3, CHI3L2, TGM5, C2orf81, OLFM1, ECT2L, TYMS, VGLL1, BGN, IGFBP6, KIF22, SCD, FRMPD2, COL21A1, GCNT3, EFHC2, EMP1, NICOL1, H2BC12, RIIAD1, ENPP3, CCDC66, RBKS, GLTP, IFT140, FAM47E, COL17A1, RAB38, CST6, FASN, MMP1, CTSV, WDR4, WDR62, HACD2, FBXL19, HGD, ADH6, LCE3D, RPTN, BTNL8, MYEOV, DNAH6, BIRC5, SKA1, TTC29, ESPL1, CSE1L, IER5, GJB2, RBM24, SPRR2E, RACGAP1, ZNF214, RSPH9, VWF, BOK, SELENOP, ZC2HC1A, SDC1, EPPK1, ARHGAP18, GSTA2, EIF6, KCNRG, PRODH, AK4, HHAT, CCDC181, CLEC14A, VWA7, ODAD3, IMPDH2, RGS20, PARD6G, DRC8, NUDT7, TUBA4B, TSGA10, TPM4, MAB21L4, CCL19, SLC7A2, ROBO4, TMPRSS3, MAD2L1, LY6G6C, DNAI3, HSD11B1, DNAH11, ATG9B, PLAU, ITGA6, AUNIP, PCYT1B, GDPD2, HIBADH, CCDC148, RFX3, DCDC2B, WDR49, ARHGAP11A, IFTAP, DRC7, CFAP58, MORN5, POU2AF2, GRAMD1C, CLSPN, CDS1, AMOTL1, CCL28, DMD, GJB6, CIMIP1, MUCL1, KLK8, PZP, KIF6, CACNG6, GJA1, MRLN, TIAM1, TMEM231, ETV4, FAM221A, CLDN17, RARG, CDC20, SYNE1, LDLRAD1, HEPHL1, PAX7, METTL27, C22orf23, LMNTD1, FBXO36, CCDC78, RETREG1, SPEF2, SBSN, AURKB, DRC10, HASPIN, DIXDC1, BAIAP3, CC2D2A, FYB2, CSTB, SLC22A4, ZBED2, EFHC1, SPC25, NRG1, LOXL2, KRT16, LRRC74B, KRT24, IGFBP5, BTC, KLK9, CFAP70, VCL, SH2D1B, NOTCH3, CATSPERD, CCDC60, MATCAP2, CKMT1B, TBC1D8, DNAH9, FAM229B, PIP, SLC27A4, SVOPL, TIPE1, CYP2U1, ECT2, MMP7, ADCY2, PHLDA1, SERPINA3, MELTF, COL12A1, ENO2, BNC1, PHTF1, HMGN5, PGLYRP3, FABP5, APOBEC4, DNAAF6, ITGB4, CCL26, CAPN14, GPR162, DCDC2, TIMP1, MICALL1, CDNF, BICD2, CDK1, CMBL, FAM20A, PECR, ERICH2, ZNF853, GINS3, CABCOCO1, SPATA17, RNASE7, COL3A1, SLC22A16, EREG, CFAP69, ICA1L, DNAL1, LRR1, FAM81A, EPDR1, MDFI, RHEBL1, NUSAP1, GOLGA8B, POC1A, MRGPRX3, PIERCE1, DUSP7, ROPN1B, AJAP1, ARHGAP44, TUB, CDCA8, ADH7, DTHD1, AHCY, PDPN, CXCL14, PIBF1, TICRR, RPGR, LRRC61, IL19, ENPP4, CFAP57, RANGAP1, IGFL2, CDA, CRABP2, TKT, DNAAF4, SERPINB5, EIF4EBP1, TACC3, NTS, BCAS3, MAP9, KIF15, UBE2C, VWA3A, NRARP, LGALS7B, STX2, DSP, HEPACAM2, NRGN, TRAIP, SPRR2D, OSBPL6, KRT78, TMEM17, SRM, ANLN, MYCBPAP, DRC11, MYH9, CFAP126, TUBA1A, WDR19, C11orf16, HLA-DQA2, RIN1, CD302, COL18A1, CFAP73, CD38, SDR9C7, C16orf46, HSPG2, DYNC2H1, CCDC81, DZIP1L, WNT4, CDC25A, PRSS27, MCAM, PKM, FAM149A, THBD, NCAPD2, CYP27C1, CDK6, MACROD2, ENO4, EPHB3, BBS12, GALNT6, MROH6, NSUN7, CCDC74B, LYRM9, PPP1R14B, GNB1L, RAD54L, FMO5, C1S, RPS2, CDHR4, AQP7, DNALI1, FANCD2, RMI2, NINJ2, CIMIP5, SHCBP1, MND1, CFAP52, LRRC49, EPHA2, REM1, NHLRC4, ETHE1, SLC47A2, PROCA1, FERMT1, EFCAB12, BUB1B, TRIM47, FANK1, DIAPH2, CCDC138, LY6K, SPRR3, DNAAF1, ADISSP, IQUB, CKS2, TOGARAM2, SACK1B, DDX11, MFGE8, TXLNB, DNAH3, PTGER2, SH3BP1, CENPE, CTSS, KRT1, CLCA4, PXDN, EFHB, NAT14, CFAP263, IFT38, DSC2, RABL2B, S100A14, CCDC170, FLACC1, FLNA, GAL, TEKT1, LCA5, ERICH3, SPATA4, DEPDC1, TGFB1I1, ITPRIP, PLP2, COL7A1, PPP1R42, NETO2, CFAP206, CDKN3, NUF2, CHTF18, LRRC36, SLC9A3, KRT6A, PLA2G2A, TENT5C, RSPH10B, PHLDB2, PLCB1, STARD5, FNDC10, TONSL, ERICH5, TXNRD1, ATP6V1C2, ALDH3B1, ODAD1, TOP2A, SLC51B, CLIC3, NWD1, CLCA2, C16orf89, LBHD1, CXCL12, MTFR2, RAMP3, SPATA7, ORC6, RAB36, MAL, SHMT2, COL6A2, CAPS2, CFAP144, ORAI2, PTN, H2AC20, RBBP8NL, GJB7, LRRC8A, ZNF487, TEAD4, RAET1L, ECM1, CROCC, ANKDD1B, CRCT1, PKIG, WNT9A, SPAG1, S100A9, ZMYND12, CENPF, PLCB3, C1QTNF1, TOMM40, KRT6C, CD93, SDK1, LAMB3, GSDMC, HSPB8, CIMIP6, KIF4A, PRSS12, TNFRSF19, MMP9, FBXO15, SCEL, PPIF, KRTDAP, CFAP107, KIAA2012, NGFR, CENPN, MIA, UBXN10, RTL8C, UCN3, ZNF385A, ALOX12, RGMA, LCE3E, ATAD2, GPSM2, PNP, MYO5A, CDCA2, CCDC160, DDAH1, NCALD, ENPP5, CENPH, PRG2, CFAP100, KCNE1, PDSS1, FAM107B, CTNNAL1, STC1, FBLN5, HES4, JHY, TUBA1C, FMO3, NPHP1, GPC1, B3GNT6, TIMP4, PROCR, FUOM, TTK, DRC2, ARHGEF39, ALDH4A1, AJUBA, MUC15, FSCN1, ATP6V1B1, CFAP20DC, CCDC13, CDH13, ASTN2, BMAL2, RNASE4, CFAP141, CCDC33, FBXL13, FMO2, FOXM1, NTRK2, ZNF627, FAM20C, KRT6B, ADGRG6, ANGPTL4, PPP2R2C, H3C10, UGT2A1, LMNB2, CCDC30, FAM111B, TMEM40, PRSS3, TRIB3, LRRC46, EML1, SNRPA, ADGRL2, AIF1L, TP63, CCDC74A, KRT15, CDC25C, SPATA13, ZNF440, MMRN2, CORO2B, AK8, PHLDA2, MAP1A, ARMC2, COL4A2, AK9, POLI, LIPG, MCM2, SH3RF3, SSUH2, CA2, UBE2T, IRS1, ST8SIA4, HLA-DPA1, SP6, TEKT3, CALB1, ZNF20, KDELR3, LAD1, CDKL1, PPIL6, CLDN8, ZFP3, CEP126, GALK1, KRT4, CAPN9, JPT1, DNAH2, MARVELD1, AKAP14, CDCA7, MTURN, ITGA5, SYT17, CABYR, CHAD, EIF5A, ADGRL4, KIF21A, IVL, PLK1, MAPK8IP1, ANKRD66, PINX1, PPP1R13L, DNER, EPHX3, NEK5, H2AZ1, TMCO5A, CDC42EP1, GYG2, GRK5, MCM6, DNLZ, TTC21A, SLC13A3, SLC16A1, CFAP95, CDCA5, B3GNT8, PPARG, CDC45, TM4SF1, INHBB, NPM1, CHI3L1, ECHDC3, FXYD2, SLCO1B3, IDNK, C1orf87, PKIB, SLURP1, C22orf15, OTOP3, LRRC34, NBEA, KCNK7, CFAP161, PI3, ABCA12, ODAD4, DOC2B, USH1C, VWA3B, CCDC40, EFNB3, KANSL1L, SAXO6, SH3RF2, PROS1, RIBC1, FAM174A, COL1A2, FGFBP1, SPA17, DRC12, AKR1B10, LY6D, H2BC9, TNFRSF12A, C1orf141, CFAP54, F12, BPIFB1, PLSCR3, KLHL6, STMN3, CFAP44, FAM25A, ANKRD42, MOXD1, SERPINH1, TSPOAP1, KNSTRN, LPAR5, FSD1L, RSPH4A, NECTIN1, ADGB, MMP28, GPR68, GTSE1, PMCH, DNAI1, GOLGA7B, CRY2, CFAP251, LTB4R2, PDLIM7, NUDT1, CAPSL, CAPS, SACK1G, DTX3, PHF19, LAMA3, GSDME, NT5DC2, PIMREG, CCNA1, ACKR1, DGCR6, MALL, NQO1, TK1, NIPAL4, UQCRHL, UPK3B, KRT13, SERPINB13, CYSRT1, DUS3L, PGM2, IL1R2, BASP1, SFRP1, UCHL1, ANTKMT, DNAI2, RTKN, FAM216B, KRT75, GLS, PLCD3, SAMD9, FAM89A, CENPW, CAMK2N1, CRYAB, DYNLT4, USP51, DCN, ODF2L, FOSB, ARL6, TMEM270, GLIS3, STK33, CCNE2, LYPD3, STMN1, PLCB4, GPRC5A, ORC1, EVPL, PRAG1, POSTN, KHDC1L, DNAJB13, NBPF1, GINS2, SPACA9, LCA5L, CCDC121, ARSI, CFAP46, WFDC6, NES, ZNF474, SCGB2A1, KCNH3, HMGCS2, MEOX1, C10orf95, FOXJ1, THBS1, SKA3, CFAP96, C1R, CFAP45, LTBP2, MUC5B, ANXA8, INCENP, KIF9, VWCE, PSRC1, NEK10, AEBP1, PLCB2, KIF2C, VSNL1, MAP2, TGFBI, RAMP1, SPRR2F, MAOB, ACOT7, CELSR2, GSTA3, FILIP1, LAMB1, POLE2, MCM7, GGT5, SPEF1, EDN2, GPR15LG, SLC38A5, FSTL3, CKMT1A, S100A8, DKK3, P2RY6, CSF2RB, MCM10, ALOX12B, RPS6KA4, DYNLRB2, C12orf75, HBEGF, PPP1R36, SHANK2, ASPRV1, FLT1, S100A2, SNTB1, PHLDA3, ESCO2, DRC5, CFAP74, MAP6, NCCRP1, TEDC2, NME7, SOX15, MTHFD1L, EHBP1L1, DST, SPAG17, INKA1, OIP5, LZTFL1, DAW1, CDT1, SRARP, FJX1, ANKRD37, PLEKHS1, DSG3, SAMHD1, CENPA, PIEZO1, KIF18B, RRM1, CRYBG2, NME1, SLCO4A1, CFAP53, PLXDC2, CCNA2, COL6A1, VSIG10L, SAMD15, ANKUB1, COQ10A, STOX1, SPP1, BTG4, CDH3, MAP3K6, WDR93, ABTB3, MAP7D1, SLC19A1, PCLAF, C9orf40, MORN2, CAVIN1, ACSS3, C20orf96, ABCC6, ZNF488, EFCAB7, STOML3, TEKT2, CYP2A13, PTPRN2, MOK, CFAP65, ASF1B, WDR35, AQP1, S100A7, RAB3B, ULBP2, LGALSL, S100A3, BCAM, LYLDT1, RHOU, NPIPA5, LYZ, CCDC39, SPAG16, TUBB3, CALML4, LRRIQ1, MYZAP, CAP2, RSPH1, TNIP3, CAV1, CCDC80, MYBL2, SLC10A6, PTTG1, PATL2, TROAP, NDC80, CCDC51, IFT80, SERPINE2, KIF3B, EID2B, CSPP1, VAV2, IGFBP3, SPINK5, PRUNE2, NRM, IQGAP3, SLC23A1, C11orf52, SLC7A5, TUBA1B, CKAP2, PLEKHB1, DLGAP5, SERPINB11, C11orf97, CFAP99, CCNB2, C2orf15, CCDC190, PLS3, ENTREP3, DRD2, CIMIP2B, CCDC3, PPIA, CPA4, HJURP, TNFRSF6B, C9orf72, TNS4, CIP2A, SACK1C, SLC26A4, SPATA24, CFAP77, TCF19, FCER1A, CYP2E1, TMEM200A, FOXA3, ALOXE3, PRC1, BEST4, PGAM1, CYB5D1, GLB1L, EZH2, TNC, RECQL4, ANKRD45, PTGDS, SAPCD2, FBXL2, TTYH1, S1PR5, KIF24, RNF225, TMSB15B, SNTN, HMGB2, SOD3, EGFL7, SCGB3A1, NSG1, DNAJA4, IGFBP7, KRT80, IFT56, DEFB4A, CCDC146, FST, CTXN1, GRIN3B, CFAP210, FEN1, HRH1, PALM, WDPCP, UBXN11, TINAGL1, FOXE1, EFCAB6, DRC9, PTGFR, CCNB1, CCL22, CXCR6, SOX7, MAP3K19, FUS, DNAI7, MCM3, ADIRF, TMEM132A, DYNC2LI1, HAPLN3, CCDC89, SPMIP6, DZANK1, SLC39A2, KDR, TIPE3, CLMN, KLK7, PBLD, ODAD2, KIFC1, OSCP1, CES4A, SFN, ANO1, RORC, SNCG, ZCWPW1, ERCC6L, MKI67, PLEKHG7, TCTN2, IFT57, ECRG4, IQGAP2, CLXN, TMEM43, SMTN, MYO19, ACAA2, ZNF69, FZD7, NOP16, KPNA2, CALB2, IL5RA, RAN, MELK, CD109, RIPOR2, EHD2, TCTN1, SMC4, MRNIP, DRC3, THY1, CCDC157, SLC5A5, CFAP61, PRRT3, ADAMTS1, EGR1, LRRC71, UPP1, CXorf58, RABL2A, CD44, IQCH, OVGP1, PAGE5, VIPR1, ABHD12B, PRR29, MUC13, MZT2A, CHAF1A, KIF20A, IFT74, RPRML, GJB3, C21orf58, CKAP2L, SLC35F2, C1GALT1C1L, TMT1A, ENKUR, CNFN, NDRG1, GINS1, CTPS1, C10orf67, CD34, BBOF1, KIF27, CWH43, EPPIN-WFDC6, FBLN1, PLVAP, S100A12, HMMR, HSPB1, NNMT, TSPAN19, LRGUK, CERKL, RBM43, ZNF396, DYDC2, HAGHL, SOX18, CBX2, PKMYT1, TAGLN, ZBBX, TENM2, TENT5B, OXTR, CYP26A1, LMNB1, FHAD1, SNAI2, TOGARAM1, CYP2B6, STATH, BPIFB2, DDO, ANXA8L1, MNS1, CETN2, PKP3, PPL, CIBAR2, DNAH10, EPHA1, HAS3, COL6A3, TMEM67, TTC16, CLTB, CFAP418, SNCAIP, BRD3OS, NUCB2, ESAM, LUM, UBE3D, DIAPH3, MCM5, FAT1, H2AX, ANKFN1, ADRA2A, BMP7, PRRX2, SPC24, HK2, LTF, SLCO3A1, DNAH12, COL8A2, TSPAN8, CERS3, TEKT4, COL1A1, CCDC191, DCDC1, WDR38, WNT7A, NME1-NME2, IFT172, PAMR1, AKAP6, ADAMTS15, CHST9, CCL15, P3H2, PFN1, ARMC3, E2F2, DRC1, SLC52A3, NCAPG2, CRABP1, TPX2, TTLL12, UPK1A, KRT10, NAPRT, SERPINB9, JUP, CYP39A1, TMEM79, STMND1, FNDC11, TEX26, SERPINE1, APOBEC3A, CDHR3, ATP6V0A4, KLK10, ATF7IP2, SPATA6, MORN1, ARMH1, MMP2, UHRF1, REEP4, JUNB, CFAP92, SERPINB4, SVIL, DTL, GNA14, GPR153, SPINK6, PACRG, ASPM, RDH12, CFAP184, ATP5F1D, MXD3, CD320, KIF20B, DLK2, MDH1B, CFAP43, TEAD2, SLC2A12, SGO2, CFAP90, LMNA, TMPO, CFAP299, CIMAP3, ANKMY1, RAD51, A2ML1, HHLA2, HLA-DQB1, FOLR1, CBLC, TIMM13, ADCY7, MTNR1A, SAC3D1, RSPH10B2, RHCG, UNC13D, IGFL1, DNAAF3, SOCS1, CCDC180, GSTA1, ACSBG1, PRDM1, HR, NCAPH, IQCB1, MYC, UBE2S, IRAK1BP1, CYP4F22, LRP2BP, AURKA, MROH9, TUBB6, HBA1, S100A16, TUBA4A, IQCE, CFAP221, ZMYND10, NEIL3, SUSD2, LRRC18, CALML5, CFAP47, LXN, SACK1A, HOPX, DKK1, SMKR1, AGR3, LDLRAD4, VNN1, NCAPG, OVOL1, ROPN1L, CDCA3, CST1, TPPP3, MORN3, IFT81, IQCK, KATNAL2, ADTRP, SULT2B1, IER5L, DNAAF19, KRT19, PDE8B, NEK11, LTB4R, CDSN, SMPD3, SPAG8, SERPINB2, KNDC1, DZIP3, CLMB, SLC27A2, NME5, SMOX, M1AP, IFI44L, CEP55, PMP22, ADAMTSL4, APLNR, RFX2, SPRR2B, ZNF185, SPDL1, PGF, ENG, DENND6B, DNAH7, ZYX, TSNAXIP1, INA, FXYD1, EHD1, FDCSP, DYDC1, TEX9, PROM1, CD200R1, S100A7A, ENO1, CENPU, ZNF844, PRR18, WFDC5, TMEM213, EPHB2, C7orf57, TMPRSS11E, CMPK2, DUSP18, ADM, NELL2, RGS22, LGALS7, PNCK, ELOVL6, POU2AF3, KLC3, HPGD, ERBB4, FANCG, NOTCH1, ZC2HC1C, CYB5R2, GON7, KLK13, DYNLT2B, MS4A8, FAXDC2, POLD1, PFN2, IL36RN, FAM81B, SELE, LRTOMT, GDPD3, CDCA4, SPRR2A, SAXO2, WNT10A, CFAP157, TTLL10, TGM1, MEIG1, SPRR1B, SORD, CXCL5, LMTK3, TMEM212, KLK5, GAPDH, PPFIBP1, MAPK10, SPATA6L, B9D1, IFT22, LDHA, DUSP9, VSTM2L

Column: aair-15-682-s007.xls-aair-15-682-s007-Supplementary_Table_S6_Asthma-related_differentially_expressed_genes_which_are_connected_in_the_network
Caption: (Supplementary Table S5), 37 were found to be connected in the network (Fig. 4A, **Supplementary Table S6**)  Supplementary Table S6Asthma-related differentially expressed genes which are connected in the network
Genes (35): GAPDH, PLCB3, HMGA1, RORC, SOCS2, PTPRN2, STX2, TK1, CTSS, PBK, NGFR, MMP28, TP63, MYH9, HSPG2, CDC25B, FCER1A, FOXM1, CD44, RAB36, PDPN, RAB3B, COL18A1, BCAM, TEAD4, SMOX, LTB4R, LTF, CDH13, IL5RA, MMP9, TPI1, BUB1, LDLRAD4, ENO1

Column: aair-15-682-s004.xls-aair-15-682-s004-Unnamed_2
Caption: with higher methylation and 1,388 with lower methylation in patients with AERD (Fig. 2A, **Supplementary Table S3**)  Supplementary Table S3Differentially methylated region between patients with aspirin-exacerbated respiratory disease and aspirin tolerant asthma
Genes (820): NAP1L5, PCDHGA4, TMBIM1, PUM1, TPCN2, OGT, LRRC71, DLX3, FGFR4, BRD2, PTPRM, MED30, SCNN1G, TRPM5, FUT6, SLC2A1, MED13L, GRIA4, D2HGDH, LONP2, SORCS3, POLR1H, DBT, RASGEF1A, GJB7, MYADM, SKOR2, GAS2L2, COL16A1, NTRK1, TACC2, PBLD, NKAIN4, L1CAM, FAM120C, FHIT, AFDN, OR1D2, PGBD4, STX2, DMC1, SYNE1, TCHH, LHX3, MUC20, NUTF2, HIVEP3, RPS15, MARK2, BEND3, CCNY, LMX1B, SH3PXD2A, VPS53, MTERF4, IL6ST, ABLIM3, B4GALNT1, SMCO3, TMEM82, PPM1M, C19orf12, SFXN4, PLEKHA1, SLC8A2, RYR2, AGAP1, LAMA2, SLC4A11, UCK2, PRRC2A, TEX44, C15orf40, SULT1B1, CELSR2, ATP6AP2, TBL1X, PDE3A, ADGRG2, LHX9, DYRK3, CTNNAL1, CCDC12, CIT, TONSL, CCDC177, KCNC3, ZFAND1, LRP1, DDX39A, ATF7, KCNK4, KCND1, GSTM4, EEIG1, HS3ST3B1, AMH, C1GALT1C1L, PLXNC1, SYPL2, KCP, DPF1, NGFR, CAPN13, GNAS, TRIM36, EDC4, RESP18, LTF, MAGED1, TMEM178B, CELF6, COL18A1, TOR1AIP2, HES3, SLC16A3, BCAP31, MTPAP, NHSL2, PEBP4, NYX, COL4A5, TRIM39, C1orf56, LDLRAD4, STAB2, SERTAD2, NCK1, PCDHB6, DPYSL3, TRDN, DLL1, HSF1, PNPLA3, FAM178B, SMPD3, TBC1D20, EMILIN2, CLIC1, ZNF605, PIR, SPTBN4, ARHGAP8, ASB13, SBF1, LRP5, CUX1, MID1, ABL2, TMIE, RIPOR1, PDE4A, GAL3ST2, LRRC4B, SHROOM2, GTPBP2, SRSF2, IQCE, C1orf174, TUBA8, PLEKHA2, KCNK9, COX10, RAB40B, PAG1, F2RL3, TTC6, HDAC4, TEX29, TRAPPC9, BEGAIN, FYCO1, ZNHIT3, EDA, PODNL1, MUC17, ZNF789, FAM221A, HTR3D, ASPHD1, AP3B2, MLLT6, NFIA, PLPPR2, TNRC18, SYNC, RARG, ZDHHC19, MADD, TRMT2A, BAG5, LYN, GDF11, REEP4, TMEM92, ARMCX2, RHAG, EFNA4, TMEM63A, ZNF827, BNIP5, TBCD, MAML1, DACT3, MAP3K13, TGM4, CRIM1, MAOB, BCAM, GRIK4, EPHA8, PDE2A, SIK3, TOX2, AHDC1, TRPM1, NECAB1, MDH2, ACY3, SLC35D3, CORO6, MIIP, SREK1, RIPOR2, DRAXIN, ZNF488, CYP4F22, AGBL1, GRM3, HID1, DRICH1, TOMM20L, TBC1D24, CLIP2, FREM2, FBXO30, CRYBA2, MED12L, ZNF264, NEURL3, PRDX1, NCS1, STMN2, CIB1, NUP133, YTHDF1, ADGRA2, SPHK2, RAC3, RGS10, NLRP6, ADRA1B, RASGRP1, VPS13B, VSNL1, GRK3, MCCC2, CHAT, CETN2, LIMK1, ETS1, ADGRL4, CD247, MMP28, PDE12, PAX7, NT5E, PLPP2, LATS2, JHY, MAPK11, CNTNAP1, DOK5, RASGRP4, CRLF3, STK40, TTC39A, ZBTB12, BMERB1, SYN1, BCAR3, EXOC7, GHSR, ZNF169, CYP2C18, FBXL16, NT5C, RUSF1, CHUK, HLA-DRB5, RNF135, TPSG1, MRPS28, CSMD3, IL11, MRPS10, NFATC2, NDST3, SALL1, PIP4K2B, METRNL, B4GALNT3, YTHDF3, MTMR7, DIRAS3, SLC19A1, PBK, SMOX, PRSS36, DIP2C, KIAA1958, NRROS, FOXL2NB, TFAP2D, CD81, PRKCG, SEC14L1, HSPB6, SUN2, TREX1, ERICH5, TENT5D, GPR108, CAPN2, SCML4, COL9A3, ZFPM1, MAL2, MTSS1, ATP11A, CCDC120, TBX20, RAB3B, AANAT, CCDC88C, CENPN, SH3KBP1, CST7, GRTP1, RPS24, THUMPD1, CRACDL, LRRC43, IGF2BP2, DDR1, PLS1, CCDC163, KDM2B, HOXC12, PARD3, SNX2, PRXL2B, DIDO1, CNGA1, SLC30A2, PCDHA1, RGS14, HMGA1, RND2, TYRO3, MTCL2, GRIN2D, CORO2B, FOXP1, RBM4, ADD1, DRC5, PRAF2, DLL3, PRMT2, CR1L, FOXN3, RAB36, A4GALT, BTBD19, CAPZA1, SSX5, TPST1, CAMK1D, CHRM2, GALR2, GLYCTK, GNA13, MADCAM1, GNB4, CABP7, UCP2, ADH1C, RIN3, SETD2, MAP7D2, MMP9, MEAF6, MYO1C, FUCA2, GLI3, GRM8, CD80, FHIP1A, ROBO3, HNF4A, VGLL2, RBBP8NL, BIRC7, FYN, FZD6, INPP5A, LMF1, CAST, ASIC2, SACK1F, LIMA1, SLC9A3, MOXD1, VWA7, NEFM, CTPS2, TCF20, GSG1L, TRMT44, FOXM1, CALY, ATP11C, CD63, CPAMD8, MAP6, MYT1, PCDHA2, TPH2, MCEE, DHX30, TRA2B, AMER1, NXPH3, LRRC3, JTB, KLHL9, GDF2, SURF6, DTHD1, CALCOCO2, KCNJ12, CNTN2, CRTC3, MAB21L4, SYCN, COX7A2, GABBR1, TCF21, TCEANC, KHDC3L, LRRC15, MYO7B, CENPP, ZNF611, SFXN3, SCN2A, UBE2D3, NDUFA13, HDAC7, SIL1, SEPHS2, GDF6, ST6GAL1, RBFOX3, NCMAP, DNASE1L1, EMC2, NEFL, ZNF57, RARA, ZNF385B, SLC13A3, TSPEAR, BBOX1, USP9X, POR, ABCC10, CBFA2T3, CREM, MORF4L2, LTBR, POU3F4, TFR2, FN1, CHERP, IL13, TENM4, TYK2, USP31, ZIM2, BNIP3L, CLCN4, SYT7, GALNT9, TRIP4, DPY19L4, KCNN3, HMX2, PCBD2, PTH1R, NARF, TARBP2, IP6K2, CFAP77, ARMH1, PIGV, GALNT14, CRPPA, CD300LG, ADAMTS2, MCTP1, NMNAT3, TMEM215, WNT5A, EGFL6, CDC25B, ADGRB2, B4GALT5, ADGRG4, MAEA, GPC4, SCD5, GRM5, NSL1, ADRA1A, GNE, TRPC4, TLL2, CHLSN, ROBO2, CACNA1I, MAST3, BCS1L, NODAL, CAPN12, PIN4, PELI3, FASLG, KRT79, LSP1, KIAA1755, SLC35E3, NVL, SLC10A5, SEMA5B, PAOX, RTN2, DCST1, MPC2, FGD3, BUB1, SLC17A7, PDHB, TBC1D22A, TCEA2, IQSEC2, SCIN, SMIM8, SLC1A5, EVA1B, XKR6, SEMA5A, FBXO2, HYI, ACAD8, CPNE7, FBXO5, TMEM266, MRPL16, NEURL4, HTR1B, SNU13, HDIP1, MAF, IRS4, PPP3CA, ATG4B, RNASET2, DAGLA, CD44, PLCD4, PCDHGC4, ABI3, ESR2, NFAT5, NPHS2, PDZD4, TSSC4, TEAD4, NADK, CNTN4, NDUFB4, VSTM2B, PHTF2, SYNGR1, VAPA, SMAD3, TMEM106C, WDR25, EPS8L3, PRKG1, KCNQ1, SPON2, BLVRB, ARAP1, RUSC1, BAIAP3, POMGNT1, HTR1A, PDGFRB, GGT7, ARHGEF2, ABCA10, CDK16, SGCE, KLK15, CMKLR1, RADIL, PLXNA2, HMGN2, ECRG4, WNT1, FOXP4, EPPIN, GPC3, RCC2, CDCP2, ERICH1, MTCL3, DNAJC30, TFDP2, MAPK8IP2, CERS6, GLS2, TOX3, LPIN3, PHOX2B, UBXN10, STRIP1, KCNJ18, COX7B2, CAMP, USP19, RFX4, RHBG, UBE2L6, SMAD4, CCDC33, ATP2B4, NAV1, CYBA, PHF2, AGPAT3, WWC3, SNRPN, TCF7L1, TNFRSF11A, CIRBP, GRIA1, RAB1B, LINGO3, DOT1L, CUX2, GIPC3, ECSCR, CDADC1, GAS2, TRIM15, DNAH2, CD82, APTX, CALM1, RHEBL1, MGARP, NUP85, ZNF560, NKAPD1, MTMR8, TP63, SLC30A7, SOX13, HACD3, SP100, CLIC6, ASPDH, COLEC11, PANK4, CDH22, FUNDC1, SHANK1, RNF24, PTPN3, PLIN1, GNG7, SLC26A6, APOA1, IQGAP1, GNG4, NUAK1, ODAD2, TMEM256, SKOR1, EDIL3, EMX2, LIPE, PNPLA4, NRGN, CLVS2, MAP3K6, ZNF331, SELENOV, AMD1, HS3ST2, UBXN7, STK26, SLC35F1, SIRPA, PDZD7, DRD1, SCARA5, LASP1, PRR36, RBMS1, NAP1L4, CHAC2, HSPG2, ZDHHC14, FBLN2, XXYLT1, IPCEF1, TLX2, NACA, CCDC160, PRUNE2, FLNB, PCNX2, ZNF215, ITPRIPL2, ARIH2, NANS, CDS1, CCDC166, TK1, TMEM184A, PRKAR1B, APPL2, PRKD2, SLC4A3, NMRK2, CASZ1, UCKL1, SNX22, CELSR1, STC2, TUBD1, CDH16, NXPH1, SOBP, BTBD2, MDC1, STARD8, PHF12, NAPRT, JADE2, GABBR2, ISLR2, EIF4G3, DNAJC4, SRC, LCT, PRRT1, STK33, TTLL7, LAMA5, HEATR5A, ARID4B, OSBP2, CTNND2, GNAO1, ZNF256, INTS9, PTPRN2, ARHGAP44, PPP1R18, SLC25A26, PTOV1, LRSAM1, EP300, TMEM108, PDE3B, BUD31, SEMA4B, CDX4, TSC22D1, SLC17A6, MAP2K2, MLLT1, C1orf21, MAGIX, PALM, ATP4A, LRRC3B, IGF2R, GCC1, NKAIN2, CDYL, CPSF3, PCDHA9, FANK1, DOCK3, SERPINA1, APOLD1, CTSD, ARHGAP6, MEST, HDAC9, LAMP5, RAB37, AIRE
